Paper: PMC8446458
Source: Rummagene, which extracts columns of genes from supplementary tables. Genes are given as human symbols even where the study used another organism, and not in the table's order.

Column: Table_8.XLSX-Feuil1-Gene_refgene
Caption: The SEMA7A variant [p.(Glu436Lys)] was absent in the 92 exomes of our local database (**Supplementary Table 8**)  List of variants identified in prioritized genes in the index case HH12  Click here for additional data file
Genes (27): TUBB3, TACR3, FGF17, SMCHD1, IGSF10, DCC, CCDC141, IL17RD, NTN1, PROP1, HS6ST1, ANOS1, PROKR2, LEPR, LHB, SEMA3A, FEZF1, WDR11, SPRY4, KISS1R, SRA1, KISS1, PLXNA1, FGFR1, HESX1, KLB, DUSP6

Column: Table_8.XLSX-Feuil1-Gene_ensgene
Genes (25): PLXNA1, LHB, FGF17, FEZF1, KISS1, WDR11, IGSF10, ANOS1, SMCHD1, KISS1R, FGFR1, PROKR2, DCC, CCDC141, DUSP6, LEPR, SRA1, HESX1, SEMA3A, PROP1, SPRY4, HS6ST1, KLB, NTN1, IL17RD

Column: Table_7.XLSX-Feuil1-Gene_A
Caption: were predicted as pathogenic (Supplementary Table 5), whereas 44 (Supplementary Table 6) and 41 (**Supplementary Table 7**)  List of digenic combinations identified in the asymptomatic father HH1P  Click here for additional data file
Genes (5): TACR3, NTN1, NR5A1, FEZF1, PROKR2

Column: Table_7.XLSX-Feuil1-Gene_B
Genes (5): PCSK1, PROKR2, CCDC141, IL17RD, HESX1

Column: Table_5.XLSX-Feuil1-Gene_A
Caption: and the father HH1P. In the proband, 62 variant pairs were predicted as pathogenic (**Supplementary Table 5**)  List of digenic combinations identified in the index case HH1  Click here for additional data file
Genes (6): WDR11, TUBB3, TACR3, CCDC141, PROKR2, SPRY4

Column: Table_5.XLSX-Feuil1-Gene_B
Genes (6): PCSK1, CCDC141, KISS1, FLRT3, IL17RD, PROKR2

Column: Table_4.XLSX-Feuil1-Gene_refgene
Caption: In total, **4**  List of variants identified in prioritized genes in the asymptomatic father HH1P  Click here for additional data file
Genes (23): NR5A1, ANOS1, PROKR2, CCDC141, DUSP6, SEMA3E, DCC, PROP1, KISS1R, SEMA3A, PLXNA1, PCSK1, LHB, IGSF10, SMCHD1, FEZF1, TACR3, IL17RD, SRA1, HESX1, KISS1, NTN1, LEPR

Column: Table_4.XLSX-Feuil1-Gene_ensgene
Caption: In total, **4**  List of variants identified in prioritized genes in the asymptomatic father HH1P  Click here for additional data file
Genes (22): LEPR, PLXNA1, ANOS1, FEZF1, HESX1, PROKR2, PCSK1, NR5A1, IL17RD, SRA1, SMCHD1, DCC, DUSP6, KISS1R, NTN1, KISS1, SEMA3A, CCDC141, SEMA3E, LHB, IGSF10, PROP1

Column: Table_3.XLSX-Feuil1-Gene_refgene
Caption: List of variants identified in prioritized genes in the asymptomatic brother HH1F  Click here for additional data file
Genes (24): DUSP6, IL17RD, SRA1, TACR3, SEMA3A, IGSF10, PCSK1, FEZF1, KLB, DCC, ANOS1, PROP1, KISS1R, LHX3, SEMA3E, LEPR, CCDC141, LHB, NTN1, GNRH1, SMCHD1, KISS1, PROKR2, PLXNA1

Column: Table_3.XLSX-Feuil1-Gene_ensgene
Caption: List of variants identified in prioritized genes in the asymptomatic brother HH1F  Click here for additional data file
Genes (22): SEMA3A, DCC, DUSP6, FEZF1, PCSK1, NTN1, PROKR2, IGSF10, KISS1R, GNRH1, CCDC141, SEMA3E, IL17RD, LHX3, KLB, PLXNA1, ANOS1, PROP1, SRA1, LEPR, LHB, SMCHD1

Column: Table_9.XLSX-Feuil1-Gene_A
Caption: = 90–95% involving DUSP6, ANOS1, DCC, PROP1, PLXNA1, and SEMA7A genes (Table 3 and **Supplementary Table 9**)  List of digenic combinations identified in the index case HH12  Click here for additional data file
Genes (5): PLXNA1, DCC, PROP1, SEMA7A, DUSP6

Column: Table_2.XLSX-Feuil1-Gene_refgene
Caption: as VUS by Varsome search engine as well as 10 in silico prediction programs (**Supplementary Tables 2**)  List of variants identified in prioritized genes in the index case HH1  Click here for additional data file
Genes (27): PROKR2, SEMA3A, PROP1, PLXNA1, FEZF1, SRA1, KISS1, SMCHD1, KISS1R, ANOS1, SPRY4, PCSK1, KLB, GNRH1, WDR11, TACR3, LHX3, TUBB3, NTN1, SEMA3E, DCC, IL17RD, FLRT3, CCDC141, IGSF10, LEPR, DUSP6

Column: Table_2.XLSX-Feuil1-Gene_ensgene
Genes (25): PCSK1, ANOS1, PROKR2, KLB, FLRT3, PROP1, DCC, LHX3, DUSP6, CCDC141, SEMA3E, KISS1, FEZF1, SRA1, LEPR, IL17RD, NTN1, IGSF10, GNRH1, WDR11, KISS1R, SEMA3A, SPRY4, PLXNA1, SMCHD1

Column: Table_1.XLSX-ALL-Approved_Symbol
Caption: CHH-related genes extracted from the Online Mendelian Inheritance in Men database and recent literature (**Supplementary Table 1**)  List of CHH-related genes prioritized in the exome analysis for HH1 and HH12 families  Click here for additional data file
Genes (44): GNRH1, LEPR, SMCHD1, GNRHR, FGF17, SEMA3A, TAC3, PCSK1, SPRY4, TACR3, FSHB, IGSF10, CHD7, PROKR2, SRA1, IL17RD, HESX1, PLXNA1, HS6ST1, WDR11, FGF8, PROK2, NR0B1, FLRT3, NSMF, ANOS1, CCDC141, SOX2, DUSP6, TUBB3, LHX3, KISS1, KISS1R, LEP, NTN1, SEMA3E, KLB, FGFR1, LHB, SOX10, DCC, NR5A1, PROP1, FEZF1

Column: Table_6.XLSX-Feuil1-Gene_B
Caption: the proband, 62 variant pairs were predicted as pathogenic (Supplementary Table 5), whereas 44 (**Supplementary Table 6**)  List of digenic combinations identified in the asymptomatic brother HH1F  Click here for additional data file
Genes (6): IL17RD, CCDC141, SEMA3E, IGSF10, PROKR2, PCSK1
